Paper: PMC7069073
Gene lists read by software from the paper's tables and supplementary files (Rummagene). Names were converted to human gene symbols, whatever the organism studied; row order is not kept.

Column: thnov10p3503.nxml--RBPs_and_other_proteins
Caption: Table **2**  Studies on RBPs and other proteins regulating circRNA biogenesis and degradationRBM20RBM3ADARQKINF90/NF110DHX9HNRNPLMBL/MBNL1FUSESRP1c-MybTWIST1hnRNP and SR proteinsRNA Pol II and U1 snRNPRNase LRrp44GW182PKRAgo2
Genes (11): QKI, TWIST1, EIF2AK2, FUS, RBM3, DHX9, HNRNPL, ESRP1, TNRC6A, ADAR, RBM20
